Gene lists read by software from the paper's tables and supplementary files (Rummagene). Names were converted to human gene symbols, whatever the organism studied; row order is not kept.

Genes (21): TSHZ1 QSOX1 SYTL5 CCDC69 WWOX DAB1 MACROD2 PHTF1 CDV3 GRID1 CSMD1 TAS1R2 FLNB GADL1 RASGRF2 CAMK1D PKN3 SMTN ATP8A2 EMP2 OLIG2
Column: v1.xml-Table_2-Genes_at_these_SNPs

Genes (9): NT5C1B VSTM2B CNBD1 SMIM21 DNASE1L3 PDE8A TEKT5 CEP350 GM2A
Column: v1.xml-Table_2-Genes_within_approx_50kb

Genes (58): PECR ATP2A3 ZNRF4 EXD2 SKIL SEMA3E ZC3HAV1 SH2D3C LRRCC1 PRKCSH KCNG3 LIN7B CLDN11 CCNK SLF2 ASTE1 LDB3 LOXL3 IFT56 CCDC33 C1orf159 AGRN OR9A4 FLG2 GABPA DIRAS3 GUCY1B1 IFIT3 GPR156 ADSL DMXL1 SLC25A2 ANO1 E2F2 AKAP7 ERBIN CCSAP TBC1D31 KIF1B MTHFS SRP9 CPNE8 PCDHB15 KCNN1 POP7 C10orf120 CCL20 LCMT2 CRMP1 GSG1L MAPK13 ATG16L1 TGFB1I1 PCGF3 FLNB UGT2B10 LZTS2 SPN
Column: v1.xml-Table_3-Most_associated_gene_in_block

Paper: PMC3775874
